Paper: PMC4162939
Source: Rummagene, which extracts columns of genes from supplementary tables. Genes are given as human symbols even where the study used another organism, and not in the table's order.

Column: 12864_2013_6434_MOESM11_ESM.xls-Table_S9-Gene_Name
Caption: QTLs with 14 genes on chromosome 14, overlapped by 15 fat-associated QTLs (Additional file **11**)  Additional file 11: Table S8: Selected genes with Mangalica-specific exonic non-synonymous SNPs. Table showing the genes with Mangalica-specific SNPs that belong to the GO:0006629 lipid metabolic process category, their annotation to pathways and the QTL regions that overlap them. (XLS 95 KB)
Genes (52): ACAA1, ACACA, ACOT4, ALDH3A2, ANKRD23, AOAH, B4GALNT2, BAAT, CYP21A2, CYP24A1, CYP26C1, CYP46A1, DHCR7, EPHX2, FAM135B, FASN, GM2A, GPAT2, HMGCS1, HMGCS2, HNF1A, IMPA2, KIT, LIPA, LIPI, LIPK, MOGAT2, MTTP, MVK, NAAA, NCF1, NKX2-3, NUAK2, OMA1, OSBPL7, PIGN, PIGX, PIK3C2B, PLA2G1B, PLA2G3, PLA2G4F, PLCD1, PLCE1, PNLIP, PNLIPRP2, PSAP, PTGIS, RETSAT, SGMS1, SGPP2, SLC27A6, ST6GALNAC6

Column: 12864_2013_6434_MOESM9_ESM.xls-SNPs-Associated_Gene_Name
Caption: could be the polymorphisms affecting variation in phenotypes. The 2,328 SNPs were mapped to 1,38**9**  Additional file 9: Table S6: SNP variations in Mangalicas. Table showing SNPs identified in Mangalicas, which are not present in the dbSNP138 and the sequenced Duroc animal used in this study. Multiple SNPs of the same gene are shown in separate rows with gene ID in grey. Transcript and alternative transcript annotation of the SNP are shown in the “SNP Annotation” column. (XLS 464 KB)
Genes (898): A1BG, A1CF, A2ML1, AASS, ABCA5, ABCA7, ABCB11, ABCC1, ABCC2, ABL1, ACAA1, ACACA, ACAP1, ACOT4, ADAM10, ADAM28, ADAMTS12, ADAMTS14, ADAMTS15, ADAMTS16, ADAMTS20, ADCY1, ADCY5, ADGRA3, ADGRF5, AGR2, AGXT, AHI1, AHNAK, AIFM2, AIRE, AKAP17A, AKNAD1, ALDH16A1, ALDH3A2, ALLC, ALMS1, ALPK1, AMDHD1, ANK2, ANKRA2, ANKRD23, ANKRD31, ANKRD35, ANKRD39, ANKUB1, ANKZF1, ANO6, ANOS1, ANTXRL, ANXA10, ANXA5, AOAH, AOC1, AP4E1, AP5Z1, APOB, APOBEC4, ARAP1, ARAP3, ARHGAP21, ARID3A, ARID5B, ART4, ART5, ASPHD1, ASPM, ATE1, ATF5, ATF6B, ATG2A, ATP2C2, ATP9A, ATXN2L, AZGP1, B3GALT5, B4GALNT2, BAAT, BAZ1B, BBS2, BCAS1, BCLAF1, BDKRB1, BEND4, BICDL1, BLTP1, BLTP3B, BMP3, BORA, BPI, BRAT1, BRWD1, BYSL, C12orf56, C17orf78, C1QL1, C1orf74, C2, C2CD3, C2orf78, C2orf80, C4A, C6orf118, C9orf43, C9orf85, CA9, CACNA1S, CACNB2, CAPG, CAPN9, CARD14, CARMIL1, CARS1, CASP10, CASS4, CBARP, CC2D2A, CCDC13, CCDC141, CCDC149, CCDC158, CCDC30, CCDC57, CCDC81, CCDC88C, CCHCR1, CCNB3, CCR1, CD300C, CD44, CD48, CD6, CD68, CD72, CDCA5, CDKAL1, CDKL3, CENPF, CEP68, CFAP100, CFAP141, CFAP47, CFAP97D1, CFB, CGN, CHADL, CHAF1A, CHAF1B, CHRNB2, CIMIP2A, CIMIP2C, CITED2, CKAP5, CLCA1, CLCA2, CLDN25, CLEC12A, CLIP2, CLMN, CLYBL, CNOT12, CNPPD1, CNTN1, COL11A1, COL11A2, COL28A1, COL6A3, COMP, COPZ2, CORIN, CPED1, CPPED1, CPT1C, CREB3L3, CREB3L4, CRIM1, CRISPLD2, CRY2, CSF2RB, CTNNA2, CTTNBP2, CUL7, CUZD1, CWC27, CYP21A2, CYP24A1, CYP26C1, CYP2D6, CYP46A1, CYP4X1, DAW1, DBF4, DBT, DCAF17, DCDC2C, DCTN1, DDIAS, DDO, DDX60, DFFB, DGKE, DGKG, DGLUCY, DHCR7, DHX32, DHX34, DHX58, DLEC1, DLG5, DLK2, DMP1, DMRTA1, DMRTB1, DMXL1, DNAAF19, DNAH10, DNAI2, DNAI3, DNAJB12, DNAJC12, DNER, DNMBP, DOT1L, DPP6, DSG2, DSP, DSPP, DST, DTHD1, DTX4, DUSP29, DVL2, DZIP1, DZIP1L, ECE1, EDAR, EFCAB5, EFEMP1, EFHB, EGF, EGFLAM, EGLN1, EIF2B5, EIF2D, ELAPOR1, EMB, ENPP1, ENTPD4, EPB41, EPHX1, EPHX2, EPM2A, EPS8L1, ERCC4, ERCC6, ERICH3, ERMARD, ERN1, ESF1, ESPL1, ESPNL, EXTL1, F5, FAAP100, FAM124A, FAM135B, FAM178B, FAN1, FANCD2, FARP2, FAS, FASN, FASTKD2, FAT2, FBXO41, FBXO43, FCHO1, FCMR, FERD3L, FEZ2, FGL1, FLG2, FOXK2, FOXP4, FPGS, FRAS1, FREM2, FRMD1, FRMD4B, FRY, FZD4, G6PC2, GAA, GAD2, GAL, GAL3ST4, GAREM2, GATA3, GDF9, GGA1, GGN, GIMAP2, GIMAP6, GJA10, GLIPR1L1, GM2A, GNA12, GOLGA4, GOLGB1, GPAT2, GPATCH2, GPR183, GPR82, GPRASP2, GTF3C6, H1-3, HACE1, HAND1, HBS1L, HCLS1, HEATR1, HEATR5B, HELB, HERC1, HERC3, HIVEP1, HJURP, HMCN2, HMGCS1, HMGCS2, HMMR, HNF1A, HNRNPUL1, HOXC8, HOXD4, HPSE, HPX, HRH2, HSPBAP1, HSPE1, HTATIP2, HTR3D, HTRA3, HYPK, IBSP, IER3, IFI44, IFIT2, IFIT3, IFT140, IFT172, IFT20, IFT46, IGDCC3, IGSF22, IGSF5, IL18, IL1B, IL20RA, IL22, IL26, IL7R, IMPA2, INO80D, INPP4B, INTS8, IQSEC1, IRAK3, ITGA1, ITGA6, ITGAD, ITGAM, ITGB7, ITIH4, IVD, IVL, IZUMO2, JAM2, JHY, KAT2B, KBTBD6, KCNU1, KDM8, KEL, KIAA0408, KIAA1217, KIAA1614, KIF12, KIF16B, KIF20B, KIF25, KIF2B, KIFC3, KIT, KL, KLB, KLRD1, KRABD2, KRT25, KRT26, KRT74, KRT79, KRTAP26-1, LAMP3, LAT, LBP, LENG9, LINGO4, LINS1, LIPA, LIPI, LIPK, LMNTD1, LMTK2, LNPEP, LNX1, LONRF1, LOXL4, LRCH4, LRIG3, LRRC23, LRRC66, LRRN2, LRRN4, LSG1, LSMEM1, LTF, LUC7L3, LYPD8, LYZ, MACF1, MAGI1, MAN1A1, MANSC4, MAP2, MAP3K9, MASTL, MBNL2, MC1R, MCOLN3, MEAK7, MED6, MEPE, METTL27, METTL8, MFSD6L, MIB2, MICAL1, MICU2, MINPP1, MIS18BP1, MKI67, MKKS, MKRN2, MOB3A, MOGAT2, MOXD1, MPHOSPH10, MPHOSPH6, MPHOSPH8, MPP2, MPP3, MROH2A, MROH2B, MRPL9, MSH4, MTFR2, MTMR11, MTMR4, MTRF1L, MTRR, MUS81, MUSK, MVK, MXRA5, MYBL2, MYCBP2, MYG1, MYH14, MYH3, MYO10, MYO18A, MYO18B, MYPN, MYRF, N4BP2L1, NAAA, NAALADL1, NAALADL2, NAGLU, NAT9, NCF1, NCKAP5, NCKAP5L, NDST3, NDUFC1, NEDD9, NEK2, NELFE, NENF, NFE2L3, NGEF, NHS, NIBAN1, NIBAN3, NID2, NIN, NKAPL, NKX2-3, NLRP11, NLRP12, NLRP8, NMI, NOC3L, NOP16, NOTCH4, NPAP1, NPFFR1, NR6A1, NTN4, NTNG2, NTSR2, NUAK2, NUDT12, NUDT13, NUDT9, NUMA1, NUP62, NUP98, OAS1, OCIAD1, ODF2L, ODF4, OFD1, OMA1, OPRK1, OR10D3, OR13C8, OR13G1, OR14A16, OR2B11, OR2T1, OR4D10, OR4D11, OR4D6, OR4D9, OR4K13, OR4N5, OR4P4, OR51E2, OR51S1, OR52E2, OR5B12, OR5K4, OR6C3, OR6N1, OR6X1, OR8B8, OSBPL7, OSGEPL1, OSGIN2, OSMR, OTOG, OTOGL, OTOL1, PACC1, PADI1, PALMD, PANX1, PAPSS2, PARD3, PARP15, PARP9, PAX4, PBX4, PCDHGA1, PCDHGA10, PCDHGA2, PCDHGA9, PCDHGB6, PCLO, PCNX2, PDZRN4, PECAM1, PER2, PEX6, PFKP, PGLYRP3, PGLYRP4, PHLDB3, PI3, PIGN, PIGX, PIK3C2B, PINK1, PITRM1, PKD2L1, PKHD1L1, PLA2G1B, PLA2G3, PLA2G4F, PLAU, PLCD1, PLCE1, PLEKHM1, PLXNA2, PNLIP, PNLIPRP2, PNOC, PODXL, POGZ, POLR1E, POU2AF2, PPEF2, PPP1R12C, PRCP, PRDM11, PRDM14, PREX2, PRG4, PRMT3, PRRC2A, PRSS12, PRSS16, PRSS35, PRSS8, PRX, PSAP, PSD, PSMA5, PSMC3IP, PTGIS, PTK7, PTPRJ, PTPRZ1, QRFPR, QRICH2, QSOX1, QTGAL, RABEPK, RADIL, RAI14, RANBP3L, RAPGEF1, RAPGEF5, RELCH, RELL1, RELN, REP15, RETSAT, RFC2, RGL2, RGS4, RHBDF2, RHBDL2, RIF1, RMDN3, RNF10, RNF149, RNF213, RORA, RORC, RPAP1, RPF2, RPTN, RREB1, RRP12, RWDD2B, S100A7, SAA4, SAC3D1, SACK1B, SAMD3, SARDH, SCLY, SCN3A, SCN5A, SDK1, SEC24C, SELENOS, SEMA4D, SEMA4F, SEMA5A, SENP5, SEPHS1, SERGEF, SERPINI1, SEZ6L, SGMS1, SGPP2, SH2D7, SH3BGR, SH3BP5, SHARPIN, SHC4, SHROOM1, SI, SIGLEC1, SIMC1, SIT1, SKA3, SKIC2, SLA, SLC12A9, SLC14A2, SLC16A12, SLC16A14, SLC16A6, SLC22A14, SLC22A23, SLC23A3, SLC27A6, SLC29A1, SLC29A3, SLC34A2, SLC38A10, SLC38A11, SLC5A6, SLC6A15, SLC6A4, SLCO1A2, SLCO5A1, SLIT1, SLX4IP, SMN1, SNAP47, SNCAIP, SNTB1, SOFU1, SORBS1, SOWAHA, SP140, SPARCL1, SPATA18, SPATA31H1, SPHKAP, SPMIP10, SPOCK3, SPPL2C, SSH1, SSH2, SSX2IP, ST18, ST6GALNAC6, STK31, STOX1, STPG1, STX2, STYK1, SUGP2, SURF6, SVEP1, SVOPL, SYDE2, SYNPO2, SYNPO2L, SYT5, TAAR2, TAAR5, TAAR6, TACC2, TAPBPL, TARS3, TAS2R39, TBC1D1, TBC1D16, TBR1, TCHHL1, TDRD12, TEX101, TEX14, TFR2, TFRC, TG, TGFBI, THEMIS2, THSD7A, TIAM2, TICAM2, TLN1, TMC1, TMC5, TMEM143, TMEM145, TMEM174, TMEM177, TMEM244, TMEM26, TMEM70, TMEM80, TMPRSS15, TNFRSF17, TNK2, TNNI3, TNXB, TP53I13, TPCN2, TPT1, TRAF5, TRAPPC12, TRIM15, TRIM40, TRIM66, TRMO, TRMT13, TRMT1L, TRPM1, TRPS1, TRPV5, TRPV6, TRRAP, TSEN34, TSHZ2, TSPAN6, TTC19, TTC8, TTYH1, TTYH2, TUFT1, TUT1, TYR, TYSND1, UBAC2, UBD, UBE3B, UBE3C, UBN2, UBQLN3, UNC13C, USH2A, USP16, USP36, USP53, UTP15, UTP20, VAPB, VARS2, VAV2, VCAN, VGLL1, VILL, VIT, VMA12, VPS37D, VRK3, VSIG10L, VWDE, WASHC5, WDFY3, WDR12, WDR18, WDR19, WDR35, WDR38, WDR47, WDR93, WDR97, WHAMM, WRN, WWTR1, XIRP1, XRCC1, XRCC5, XYLB, YJU2B, ZAN, ZAR1, ZBED11, ZBP1, ZBTB48, ZBTB49, ZC3H4, ZCCHC9, ZDBF2, ZDHHC12, ZDHHC19, ZDHHC20, ZFHX4, ZFPL1, ZFR2, ZFYVE21, ZIC5, ZNF114, ZNF217, ZNF280D, ZNF35, ZNF395, ZNF423, ZNF496, ZNF572, ZNF622, ZNF665, ZNF692, ZNF75D, ZNF792, ZNF804A, ZSCAN30, ZSWIM8

Column: 12864_2013_6434_MOESM8_ESM.xls-CNVs_with_genes-Gene_Name
Caption: 135,735 bp, respectively with an average of 3,529 bp. Of the 1,041 Mangalica CNVs, 4**8**  Additional file 8: Table S5: Copy number variations in Mangalicas. Table showing CNVs found in Mangalica pigs, their overlap with a Duroc animal and published data [44], and the overrepresented GO category. (XLS 254 KB)
Genes (15): ADGRE1, ANXA2R, CRB1, CUZD1, EEA1, ERI3, HOXB8, LGALS8, OR4D11, OR4D9, OR5AK2, OR6C3, OR6C4, PRRC2C, UBC

Column: 12864_2013_6434_MOESM12_ESM.xls-Table_S9-Associated_Gene_Name
Caption: contained two unique genes, NKX2-3 and EPHX2, and OMA1 and FAM135B, respectively (Additional file **12**)  Additional file 12: Table S9: Genes with Mangalica-specific SNPs in “Fatty acid percentage” QTLs. Table showing the name, Ensembl Gene ID, description and associated fatty acid percentage QTLs of genes with Mangalica-specific SNPs and belonging to the GO:0006629 lipid metabolic process category. (XLS 25 KB)
Genes (13): EPHX2, FAM135B, HMGCS2, HNF1A, MOGAT2, MVK, NAAA, NKX2-3, NUAK2, OMA1, PIK3C2B, PLA2G1B, PLA2G3
